Paper: PMC9061215
Gene lists read by software from the paper's tables and supplementary files (Rummagene). Names were converted to human gene symbols, whatever the organism studied; row order is not kept.

Column: dddt-16-1231.nxml--Gene_Sympol
Caption: 64 common targets which considered as the potential gene for SWP in treating AA (**Table 2**)  64 Common Targets from Protein-Protein Interaction NetworkHPRT1HRASHSPA8IL2IMPDH1ITGALITKKITLCN2LTFMAPK1MDM2METMMEMMP13NOS2NQO1PARP1PDE4DPLAUPLK1PPARGPTPN11SELPSOD2SPARCSTAT1TGFBR2THRBTTRVDRXIAP
Genes (32): ACE AKT1 ALB ALDH2 AR ARHGAP1 BMP2 CA1 CASP3 CASP7 CAT CD1A CHEK1 CTSK CYP19A1 DHFR DHODH ELANE EPHX2 F2 FABP4 FECH FGF1 FGFR1 GBA1 GP1BA GPI GRB2 GSR GSTM1 GSTP1 HDAC8

Column: dddt-16-1231.nxml--Gene_Sympol_1
Genes (32): HPRT1 HRAS HSPA8 IL2 IMPDH1 ITGAL ITK KIT LCN2 LTF MAPK1 MDM2 MET MME MMP13 NOS2 NQO1 PARP1 PDE4D PLAU PLK1 PPARG PTPN11 SELP SOD2 SPARC STAT1 TGFBR2 THRB TTR VDR XIAP
